Paper: PMC10039273
Source: Rummagene, which extracts columns of genes from supplementary tables. Genes are given as human symbols even where the study used another organism, and not in the table's order.

Column: Suppl_TableS1.docx-0-Analyte
Caption: of each biomarker measured in the subdural fluid are reported in the supplementary material (**Supplementary Table S1**)  Supplemental data
Genes (24): CCL2 CCL5 CCL7 CXCL10 CXCL9 EGF FGF2 IFNA2 IL10 IL13 IL15 IL17A IL17F IL18 IL2 IL22 IL27 IL3 IL4 IL5 IL6 IL6R IL7 IL9
